Paper: PMC4866544
Source: Rummagene, which extracts columns of genes from supplementary tables. Genes are given as human symbols even where the study used another organism, and not in the table's order.

Column: supp_msv215_Supplementary_Table_2.xlsx-list_1-Unnamed_1
Caption: Supplementary Data
Genes (20): ADCY5, FASLG, IMPG1, SFN, SLC30A2, EYA2, CBX5, SLX9, MGLL, GNA12, CLDN18, TAF1B, SHTN1, FANCC, RB1CC1, CARD11, LACTB, CDYL, ANP32A, MBOAT1
